Paper: PMC4429627
Gene lists read by software from the paper's tables and supplementary files (Rummagene). Names were converted to human gene symbols, whatever the organism studied; row order is not kept.

Column: Table2.XLSX-Suppl_Table_S2-Unnamed_7
Caption: we defined a total of 409 CSSs across the 29 bovine autosomes (Supplementary Table **S2**)  Click here for additional data file
Genes (93): ABCE1, ACVR1C, ADK, AMD1, ANKRD1, ARB2A, ASTN2, AUTS2, BMP4, CACNA1C, CADM1, CALCR, CAPN3, CAVIN3, CBX1, CBY2, CD28, CDH1, COBL, CUL4A, CYP19A1, DGKZ, DNAH9, DSCAM, EPAS1, ERBB4, EYA1, FABP3, FANCC, FAR2, FCRL4, FDX1, GCNT3, GRIK3, HS3ST4, HSD11B1, ID2, ITGB3, KCTD9, KITLG, KLHL41, LAMC3, LRP1B, MAD2L1, MAFK, MATN2, MITF, MTMR2, MYO9B, NDUFB1, NECTIN3, NFIB, NPAS3, NPY, NR2F2, NRXN1, OR13C8, OR5D18, OXSM, PCDH18, PEX7, PGRMC2, PIK3C2G, PLA2G4A, PLAC8L1, PLAG1, PPP1R14C, PSEN2, PTGER2, RAI14, RGS12, RNF144B, ROBO1, RORA, RYR2, SETMAR, SLC6A1, SNRPD1, SPARC, SPOCK1, SPTAN1, STK10, TAOK1, THADA, TLR9, TMCC3, TMEM132D, TMIGD1, TRDMT1, TSPAN2, ULBP3, UNC93A, XPO6

Column: Table3.XLSX-Suppl_Table_S3-Unnamed_1
Caption: et al., 2011; Guo et al., 2012; Kemper et al., 2012 (See Supplementary Table **S3**)  Click here for additional data file
Genes (1119): AANAT, AASS, ABCG2, ABHD11, ABL1, ACACA, ACACB, ACADL, ACADM, ACADS, ACADVL, ACAN, ACD, ACLY, ACO1, ACOT1, ACOT2, ACR, ACSL1, ACSS1, ACTA2, ACTB, ACTN1, ACTN2, ACTN3, ACVR1, ACVR2A, ACVR2B, ADAM17, ADAMTS1, ADAMTS10, ADAMTS17, ADAMTS2, ADAMTS20, ADAMTS4, ADAMTS5, ADAMTSL2, ADAMTSL3, ADGRG6, ADH1A, ADH1B, ADH1C, ADH7, ADIPOQ, ADRA1A, ADRA1B, ADRA2A, ADRA2B, ADRA2C, ADRB1, ADRB2, ADRB3, AEBP1, AFM, AFP, AGL, AGPAT1, AGRP, AHCY, AHNAK, AHSG, ALDH18A1, ALDH1A1, ALDH1A3, ALDH1B1, ALDH2, ALDH3B2, ALDOA, ALDOC, ALOX12, ALOX5, ALS2, ANAPC13, ANK1, ANKFN1, ANKS1A, ANXA1, AP3B1, AP3D1, APC, APOA1, APOD, APOE, ARCN1, AREG, ARFGAP3, ARG2, ARHGAP24, ARHGAP35, ARHGAP5, ARNT, ARSL, ASIP, ATF4, ATOX1, ATP1A2, ATP1B2, ATP2B2, ATP7A, ATP7B, ATRN, ATXN3, AZIN1, B2M, B4GALT1, BAG6, BAIAP2L1, BAX, BBS1, BBS7, BCAS3, BCL2, BCL2A1, BCL3, BDH1, BGN, BID, BIN1, BIRC2, BIRC3, BLM, BLOC1S3, BLOC1S4, BLOC1S5, BLOC1S6, BMAL2, BMP1, BMP2, BMP3, BMP5, BMP6, BMPR1A, BMPR1B, BPHL, BRCA1, BRCA2, BSX, BTG1, BTG3, BTN1A1, C3, C5AR1, CA2, CA3, CABIN1, CABLES1, CACNG2, CALB1, CALB2, CALCA, CALD1, CALM1, CALM2, CALM3, CALML3, CAPN1, CAPN10, CAPN2, CAPN3, CAPN6, CAPNS1, CAPZA1, CASP3, CASP4, CASQ1, CAST, CAV1, CAV3, CBL, CCL2, CCL20, CCL3, CCL5, CCL7, CCN2, CCNB2, CCND1, CCR2, CD14, CD24, CD320, CD36, CD82, CD9, CDCP1, CDH1, CDH15, CDH3, CDK6, CDK8, CDKL5, CDKN1A, CDKN2C, CEACAM1, CEACAM21, CEBPA, CEBPB, CEBPD, CEL, CFB, CFD, CFL1, CFL2, CFTR, CGGBP1, CHAD, CHCHD7, CHEK1, CHRNA1, CHRNB1, CHRND, CHRNE, CHRNG, CHUK, CIDEA, CITED1, CITED2, CKM, CLCN1, CLDN3, CLDN8, CLU, CMA1, CMTM6, CMTM8, CNTD1, CNTF, COL10A1, COL11A1, COL12A1, COL13A1, COL14A1, COL15A1, COL18A1, COL1A1, COL1A2, COL3A1, COL4A1, COL4A2, COL4A3, COL4A4, COL4A5, COL4A6, COL5A1, COL5A2, COL5A3, COL6A1, COL6A2, COL6A3, COL7A1, COL8A1, COL8A2, COL9A1, COL9A2, COL9A3, COLGALT2, COLQ, COMMD9, COMP, COX5B, COX7A1, CP, CPE, CPT1A, CPT1B, CPT2, CRABP2, CRAT, CREB1, CREBBP, CRH, CRHR1, CRHR2, CRLF3, CROT, CS, CSF1, CSF1R, CSF2, CSN1S1, CSN2, CSN3, CSRP2, CSRP3, CTBP2, CTNNA1, CTR9, CTRB1, CTRC, CTSB, CTSC, CTSD, CTSE, CTSF, CTSG, CTSH, CTSK, CTSL, CTSO, CTSS, CTSV, CTSW, CTSZ, CUL7, CXCL1, CXCL10, CXCL14, CXCL16, CXCL2, CXCL6, CXCL8, CXCR2, CYB561, CYP11B1, CYP19A1, CYP1A1, CYTIP, DAB2, DAG1, DAP, DBI, DCDC2, DCN, DCT, DDI2, DDR1, DES, DGAT1, DGAT2, DHRS1, DIO1, DIO2, DIO3, DKC1, DLEU7, DLK1, DMD, DOCK7, DOT1L, DPEP3, DPH1, DRD2, DST, DTNA, DTNB, DTNBP1, DUSP1, DVL2, DYM, DYNC2I1, ECE1, EDA, EDAR, EDARADD, EDEM3, EDN3, EDNRB, EED, EEF2K, EFEMP1, EGF, EGFR, EGR2, EHHADH, EID1, EIF2AK3, ELF2, ELL2, ELN, ELOVL1, ELOVL3, ELOVL4, ELOVL5, EMD, EN1, ENG, ENO2, ENO3, ENOX2, ERBB3, ERBB4, ERCC2, ESRP1, ESYT3, ETS2, ETV4, ETV6, EVC2, EXT1, FABP3, FABP4, FABP5, FADS1, FAM110A, FAM20C, FAM3C, FANCC, FANCE, FAS, FASN, FBL, FBN1, FBN2, FBP1, FBP2, FCGBP, FDFT1, FDPS, FEZF2, FGF10, FGF2, FGF4, FGF6, FGFR2, FGFR3, FHOD3, FIBCD1, FIG4, FKBP11, FKBP4, FKBP8, FLNA, FLNB, FMOD, FN1, FOLR1, FOS, FOXB1, FOXC2, FOXD3, FOXH1, FOXN1, FOXO1, FREM1, FREM2, FRRS1, FST, FUBP3, FURIN, FXYD2, FYN, FZD4, G0S2, G6PD, GAA, GADD45B, GAL, GALNS, GAS1, GATA3, GBP6, GDAP1, GDF1, GDF11, GDF5, GGT1, GH1, GHR, GHRHR, GHSR, GJA1, GJB1, GJB2, GJB6, GK, GLDC, GLI2, GLI3, GLRX, GNA11, GNA12, GNA15, GNAQ, GNB4, GNMT, GNPAT, GNRHR, GPAT4, GPC1, GPC2, GPC3, GPC4, GPC5, GPC6, GPD1, GPD2, GPI, GPNMB, GPR143, GPR161, GPS1, GRB10, GRB2, GRN, GSK3B, GSN, GUSB, GYG1, GYS1, GYS2, GZMH, H1-3, H3C8, HADH, HADHB, HAGH, HAPLN1, HAT1, HBB, HCRT, HCRTR1, HCRTR2, HDAC1, HDAC4, HELLS, HEPH, HGF, HHIP, HIF3A, HK2, HMGA1, HMGA2, HNF4A, HNRNPU, HOXA9, HOXB9, HOXC6, HOXD9, HP, HPGD, HPS1, HPS3, HPS4, HPS5, HPS6, HR, HRAS, HS2ST1, HS3ST6, HSPA8, HSPB1, HSPD1, HSPG2, ID2, ID4, IDH1, IFNG, IGF1, IGF1R, IGF2, IGF2R, IGFALS, IGFBP1, IGFBP2, IGFBP3, IGFBP4, IGFBP5, IHH, IL12B, IL1B, IL6, IL6R, IL6ST, ILRUN, INHBB, INS, INSR, IRF1, IRF4, IRX3, ISG20, ITGA11, ITGA2, ITGA7, ITGAV, ITGB1, ITGB1BP2, ITGB3, JAK2, JMJD6, JUN, JUNB, KAT2B, KAT8, KCNJ2, KCNK1, KCNK5, KCNN4, KIF22, KISS1R, KIT, KITLG, KRT1, KRT17, KRT2, KRT23, KRT4, KRT75, KRTCAP2, L1CAM, LALBA, LAMA2, LAMB3, LAMC3, LATS1, LBP, LCAT, LCN2, LCORL, LDHA, LDHB, LEF1, LEP, LEPR, LGALS7, LILRA2, LIN28B, LIPA, LIPE, LLGL2, LMAN1, LMX1A, LOX, LOXL1, LOXL2, LOXL3, LPL, LRP4, LST1, LTBP1, LTF, LUM, LY75, LY96, LYN, LYST, MAB21L2, MAFF, MAP2K1, MAP2K7, MAP3K11, MAP3K8, MB, MBTPS1, MC1R, MC2R, MC3R, MC4R, MC5R, MCC, MCFD2, MCHR1, MCHR2, MCL1, MCM4, MCOLN3, MDFI, ME3, MED1, MEF2A, MEF2C, MEOX2, MET, MFGE8, MFHAS1, MGAT1, MGP, MGRN1, MIA, MITF, MKI67, MLPH, MMP1, MMP12, MMP2, MMP3, MMP9, MMUT, MNT, MPZL3, MREG, MRTFA, MSC, MSRB1, MSTN, MSX1, MSX2, MT-ATP6, MT-CO2, MTM1, MTMR11, MUC1, MYBL1, MYC, MYEF2, MYF5, MYF6, MYH1, MYH2, MYH3, MYH4, MYH7, MYH8, MYL1, MYL2, MYL3, MYL6, MYLK, MYLK2, MYO5A, MYO7A, MYOD1, MYOG, MYOZ1, NANS, NBR1, NCAPG, NCOA1, NCOA2, NCOA3, NDP, NDRG1, NEB, NEBL, NEO1, NEURL1, NF1, NFKB1, NFKBIA, NFKBIZ, NIPBL, NIT1, NME1, NMRK2, NOD2, NOG, NOTCH1, NOTCH2, NOTCH3, NOTCH4, NPY1R, NPY2R, NR1D1, NR2E1, NR3C1, NR5A1, NRAP, NRG1, NRG3, NSD1, NTN1, NTRK1, NUCB2, NUP37, OAT, OBSCN, OCA2, OLR1, OSBPL1A, OSTF1, OSTM1, OTX2, OXCT1, OXT, OXTR, P4HA1, P4HA2, P4HB, PAH, PALM2AKAP2, PAPPA, PAX2, PAX3, PAX6, PAX7, PC, PCBD1, PCCA, PCCB, PCK1, PCK2, PCSK1, PDGFB, PDGFC, PDGFRA, PDHA1, PDHA2, PDHB, PDK1, PDK2, PDK3, PDLIM1, PDP1, PDPK1, PELO, PEX1, PEX14, PEX2, PFKL, PFKM, PFN1, PGAM1, PGAM2, PGM1, PGR, PHACTR4, PHLDA1, PHYH, PIGR, PIN1, PITX3, PKM, PLA2G12A, PLAG1, PLAT, PLCE1, PLG, PLIN2, PLLP, PLOD1, PLOD2, PLOD3, PLTP, PMCH, PMP22, POFUT1, POLG, POLH, POMC, POU1F1, PPARA, PPARD, PPARG, PPARGC1A, PPP3CA, PPP3CB, PRDX4, PRDX5, PRDX6, PRKAA1, PRKAA2, PRKAB1, PRKAB2, PRKAG1, PRKAG2, PRKAG3, PRKDC, PRKG2, PRL, PRLR, PROKR2, PSMA2, PSMA3, PSMA4, PSMA6, PSMB5, PSMB8, PSMB9, PSME1, PSME2, PTCH1, PTEN, PTGS1, PTGS2, PTHLH, PTK2B, PTS, PVALB, PXMP2, PYCR2, PYGM, PYGO1, QRFP, QSOX1, RAB18, RAB1A, RAB20, RAB27A, RAB38, RAB3IP, RABGGTA, RARG, RB1, RBBP8, RBFOX2, RBMS1, RBP1, RBPJ, RDH5, RECQL4, RELA, RELB, RELN, RETREG1, RHOC, RHOV, RHPN2, RINT1, RLN1, RNF135, ROGDI, RORA, RPL24, RPL5, RPS19, RPS20, RS1, RUNX2, RXFP1, RXFP2, RXRA, RXRB, RYR1, S100A4, S100A8, S1PR2, SAA1, SAA2, SCAP, SCD, SCMH1, SDC1, SDC3, SDC4, SDR16C5, SELP, SEMA3C, SEMA4A, SENP6, SERP1, SERPINA1, SERPINA3, SERPINA6, SERPINA7, SERPINE1, SERPINI1, SFXN1, SGCA, SGCB, SGCD, SGCE, SGCG, SH3GL3, SHROOM2, SIRT1, SKI, SLC16A1, SLC16A3, SLC16A4, SLC16A5, SLC16A6, SLC16A7, SLC1A4, SLC24A5, SLC27A1, SLC2A1, SLC2A2, SLC2A3, SLC2A4, SLC2A5, SLC2A9, SLC30A4, SLC31A1, SLC34A2, SLC35B1, SLC37A4, SLC39A13, SLC39A8, SLC45A2, SLC50A1, SLC52A1, SLC60A1, SLC6A2, SLC6A3, SLC7A11, SLC7A5, SLC8A1, SLC8A2, SLC8A3, SLPI, SMAD2, SMAD3, SMAD4, SMARCA2, SMARCA5, SMCHD1, SNAI2, SOCS2, SOCS3, SOX10, SOX18, SOX2, SP1, SPAG17, SPARC, SPP1, SPTBN2, SREBF1, SREBF2, SRPRA, SSR1, SSR2, ST6GAL1, ST6GALNAC2, STARD10, STAT1, STAT3, STAT5A, STAT5B, STMN1, SUFU, SUPT3H, TACC3, TAGLN, TAOK3, TBX10, TBX15, TBX2, TBX3, TBX4, TCAP, TCF12, TCN2, TENT5C, TFAP2A, TFAP2C, TG, TGFA, TGFB1, TGFB3, TGFBR1, TGFBR2, TGM2, THBS1, THBS2, THBS3, THBS4, TIMP1, TIMP3, TIRAP, TKTL1, TLK2, TLR2, TLR4, TMEM165, TMOD1, TMOD2, TMOD3, TMOD4, TMPRSS11D, TMSB10, TMSB4Y, TNF, TNFAIP3, TNFSF11, TNNC1, TNNC2, TNNI1, TNNI2, TNNI3, TNNT1, TNNT2, TNNT3, TNP2, TNXB, TOR1B, TP53, TP63, TPD52L1, TPM1, TPM2, TPM3, TPM4, TRAF6, TRAM1, TRAPPC6A, TRH, TRIP11, TRPM7, TSG101, TTN, TUB, TUFM, TYR, TYRP1, UBA5, UBD, UBE3A, UCK2, UCP1, UCP2, UCP3, UFM1, UGP2, UNC119, UQCC1, USF2, USHBP1, UTRN, VCAN, VCL, VEGFA, VGF, VIM, VLDLR, VPS33A, VRK2, VSX2, VTN, WFDC12, WNT1, WNT3A, XDH, XIAP, ZBTB17, ZBTB38, ZFPM2, ZIC2, ZNF462
